Paper: PMC8953654
Gene lists read by software from the paper's tables and supplementary files (Rummagene). Names were converted to human gene symbols, whatever the organism studied; row order is not kept.

Column: mmc2.xlsx-Sheet1-Unnamed_2
Caption: Supplemental Table S1
Genes (171): HSPB1 SPP2 SAA2 S100A8 SERPINA1 APOM IGLL5 ACTG1 VTN CETP LGALS7 PLG C8B LCAT CLU SAA4 CAMP S100A11 EPPK1 HLA-B LPA YWHAZ APOA1 CA2 AHSG SERPINA3 PRDX2 DSG1 KPRP ALDOA GSDMA SPRR2B POF1B HPR APOD HLA-A PPIA TGM3 TTR ADAMTSL1 EFEMP1 APOC3 C3 LCN2 ARG1 TUBA1B ACTA1 HSP90AB1 ITIH1 C4B GSTP1 PNP APOC2 LDHA MYH9 SERPINB3 C5 CPB2 TPI1 APOE CFL1 JUP AMBP IGL MACF1 GRN GLIPR2 B2M PPBP CD59 SPRR2D SPRR2E EEF1A1 GAPDH S100A9 IHH C9 UBA52 CD5L TFPI DCD APOB PGLYRP2 AZGP1 HABP2 ID1 PIP F2 SELL ENO1 CLEC3B APOA4 APOA2 TXN TUBA4A CAPG HP SERPINB4 YWHAQ APOF LMNA C1S HPX ORM1 H4C1 OBSL1 ANXA1 GGCT SFN CALML5 LTF PLEC SOS1 DSP ANXA2 C6 CSTA PI3 FN1 HSPA8 SAA1 ACTB SERPINC1 BPIFB1 IL36G HBA1 CP CST3 DEFA3 FGA GC PCYOX1 ORM2 AGT CALML3 HSPA1B APOH SBSN ACTBL2 SERPING1 S100A7 RBP4 TF APOC4 IVL PKP1 C1orf56 H3-5 A1BG HSPA6 DSC1 ACSS2 PLA2G7 CST6 CASP14 SERPINF2 FABP5 H2AC14 KNG1 APOC1 H2BC13 APOL1 SELENOP TUBB4B NIPBL PON1 PGK1 C4A LYZ SHH ITIH4
